Source: Rummagene, which extracts columns of genes from supplementary tables. Genes are given as human symbols even where the study used another organism, and not in the table's order.

Genes (7): CYP1B1 AR CYP17A1 CYP3A5 SRD5A2 CYP3A4 CYP3A43
Column: ircmj-13-80.nxml--Gene

Paper: PMC3371912
